Paper: PMC9220000
Source: Rummagene, which extracts columns of genes from supplementary tables. Genes are given as human symbols even where the study used another organism, and not in the table's order.

Column: biomedicines-10-01360.nxml--Unnamed_0
Caption: activation products in AChR-MG patients revealed a plasma protein profile expression of complement activation (**Table 2**)  Complement Activation Profile in Plasma of AChR-MG PatientsComplement componentsC2C3C5Complement activation productsC3bC5a
Genes (3): C2 C3 C5
